Paper: PMC8201501
Source: Rummagene, which extracts columns of genes from supplementary tables. Genes are given as human symbols even where the study used another organism, and not in the table's order.

Column: fonc-11-664478.nxml--Gene_Symbol
Caption: of 30 downstream regulatory factors that related to the proliferation and apoptosis functions (see **Table 1**)  Expression of 30 downstream regulatory factorsEIF4EBP1GSK3BMYCPTGS2RPS6KB1
Genes (5): GSK3B, EIF4EBP1, PTGS2, MYC, RPS6KB1
